Source: Rummagene, which extracts columns of genes from supplementary tables. Genes are given as human symbols even where the study used another organism, and not in the table's order.

Genes (5): F3 F5 F2 F7 ATP5PF
Column: 11095_2025_Article_3967.nxml-Table_III-Unnamed_2

Paper: PMC12819439
